Gene lists read by software from the paper's tables and supplementary files (Rummagene). Names were converted to human gene symbols, whatever the organism studied; row order is not kept.

Genes (930): AADAT ABCC9 ABCE1 ABHD1 ABHD13 ABHD18 ABI1 ACAD8 ACBD5 ACHE ACOT1 ACSBG1 ACSL1 ACSL6 ACTA2 ADAMTS15 ADARB1 ADAT2 ADCY9 ADGRA2 ADGRG2 ADK ADM2 ADNP2 ADRB3 AFF4 AFG1L AFG2A AGPAT3 AHI1 AHNAK2 AIF1 AIG1 AIRE AKAP11 ALDH8A1 ALG1 AMDHD1 AMELY AMH ANAPC10 ANKRD20A1 ANKRD22 ANKRD26 ANKRD33 ANKRD36 ANKRD36B ANKS3 ANO5 ANOS1 ANXA10 ANXA8 ANXA8L1 AP1B1 AP3M1 APBB2 AQP12A ARGLU1 ARHGAP6 ARHGEF35 ARMC2 ARSD ASCC3 ASF1A ASH2L ASIC5 ASPH ASPM ATAD1 ATE1 ATF7IP ATG2A ATG2B ATG5 ATP11B ATP6V1G2 AUTS2 BAG4 BAHCC1 BARX2 BBS7 BCAS3 BCKDHB BCL2L14 BCOR BIN3 BIVM BMPR1A BPIFC BPY2 BPY2B BPY2C BRF2 C14orf132 C15orf62 C17orf78 C18orf63 C2CD2 C3orf49 CABCOCO1 CALCA CALCB CALCOCO2 CAMK2A CANX CAPN3 CAST CASZ1 CBS CBX1 CCDC28A CCDC39 CCDC7 CCHCR1 CCNE1 CCNI2 CCZ1B CD101 CD226 CDK11A CDK11B CDK12 CDKAL1 CDKN2A CDSN CDY1 CDY1B CDY2A CDY2B CEP15 CEP290 CEP44 CETN1 CFAP410 CFAP47 CFAP68 CH25H CHAC1 CHD2 CHRNA5 CHRNA9 CITED2 CLCN4 CLEC18A CLEC18C CLGN CLNK CLU COL11A2 COL9A3 COPB1 COPZ2 CORO7 COX7B2 CPNE4 CR1 CREBBP CRYAA CSF2 CSN2 CSTB CSTF2T CT45A1 CT45A2 CT45A3 CT47A1 CT47A6 CTSO CUL1 CUL2 CXorf51B CYB5A CYBB CYCS CYP2D7 CYP2R1 DAZ1 DAZ2 DAZ3 DAZ4 DCAF16 DCAF8L1 DCAF8L2 DCP1B DCT DDHD2 DDX3X DDX3Y DEFA3 DEFB104A DEFB104B DEFB105A DEFB105B DEFB107A DEFB107B DEFB110 DEFB114 DEFB131A DEFB4A DEFB4B DHCR24 DIAPH1 DLGAP3 DLL4 DMBT1 DMD DMXL2 DNAJC10 DNAJC17 DNMT3L DOP1B DPY19L1 DRD5 DTHD1 DYNLT3 ECHDC1 ECHS1 ECT2L EEA1 EEF1A2 EEF1AKMT2 EEF2KMT EEPD1 EFNA5 EFNB2 EGR3 EIF1AY EIF2AK2 EIF4EBP1 ELF5 ELMOD2 EML4 ENKUR ENPP6 EPCAM EPHX2 EPM2A EPS8L1 ERAP1 ERAP2 ERBB2 ERCC5 ERLIN2 ETV6 EXD1 EZH2 EZR FAM114A1 FAM131C FAM133A FAM184A FAM25A FAM47A FAM47B FAM47C FAM86B2 FAM90A10 FAM90A20 FAM90A8 FAM9A FAM9B FAS FBXL20 FBXO15 FBXO8 FDCSP FEM1C FER FGF14 FGFR1 FGGY FNIP1 FOCAD FOXG1 FOXO3 FRMPD2 FSTL4 FSTL5 FTHL17 FUCA2 GABRA2 GABRR1 GAGE1 GAGE10 GAGE12G GAGE12J GAGE13 GAGE2A GAGE2B GAGE2C GAGE2D GAGE2E GAGE4 GAGE5 GAGE7 GAGE8 GATD3 GCHFR GDF9 GGH GK GLB1L3 GLDC GLG1 GLIPR1L1 GLIS2 GLOD4 GLRB GLUD1 GLYR1 GNPDA2 GOLGA6B GOLGA6L4 GOLGA8A GOT1L1 GPR143 GPR158 GRAMD4 GRAP GRB7 GRIK2 GRXCR1 GSTM1 GSTT1 H2AB2 H2AB3 HACD1 HDLBP HEATR4 HEBP2 HECA HERC1 HEY2 HINT1 HINT3 HIVEP2 HLA-A HLA-B HLA-DPB1 HLA-DQA1 HLA-DQA2 HLA-DQB1 HLA-DQB2 HLA-DRB1 HLA-DRB5 HLA-G HMOX2 HNMT HOXB3 HOXB4 HOXB9 HSBP1L1 HSD17B7 HSF2BP HSFY1 HSFY2 HSPA4 HSPA4L HSPA5 HTATIP2 HTN1 HTN3 ICOSLG IFIT2 IFIT3 IFNGR2 IGFBP7 IGFL3 IGSF9B IKZF3 IL13 IL1RAPL1 IL20RA IL22RA2 IL3 IL4 IL5 IL6R IL6ST INO80 INPP5A INSC INTS13 IQSEC2 IRF1 IRF2 ITGB2 ITPR1 KCNK1 KDM5D KIF15 KIF3A KIN KIR2DL1 KIR2DS4 KIR3DL1 KIR3DL2 KIRREL3 KLB KLF3 KLHL5 KLLN KLRC2 KRTAP10-1 KRTAP10-10 KRTAP10-11 KRTAP10-12 KRTAP10-2 KRTAP10-3 KRTAP10-4 KRTAP10-5 KRTAP10-6 KRTAP10-7 KRTAP10-8 KRTAP10-9 KRTAP12-1 KRTAP12-2 KRTAP12-3 KRTAP12-4 LAIR1 LAMA3 LANCL3 LCE1D LCE3B LCE3C LCMT1 LEAP2 LETM2 LGALS9C LIAS LIG4 LILRB3 LIMCH1 LIN7A LIN9 LIPA LIPF LIPJ LIPK LIPM LIPN LMCD1 LPCAT2 LRAT LRBA LRIG1 LRP1B LRRC19 LRRC3 LRRIQ1 LRTM3 LSAMP LSM1 LSM6 LYRM7 MACROD2 MADCAM1 MAGEB1 MAGEB10 MAGEB16 MAGEB2 MAGEB3 MAGEB4 MAGOHB MAN2A1 MAP3K1 MAP3K5 MAP7 MAP9 MAPT MARCHF2 MATR3 MBTD1 MBTPS1 MCCD1 MCPH1 MED1 METTL14 METTL15 MFSD8 MGAT4B MGRN1 MICA MICB MID1 MID1IP1 MIEN1 MINPP1 MMRN2 MND1 MOB4 MORF4L1 MRM3 MRPL23 MRPL39 MSMO1 MTCH1 MTFR1 MTMR1 MUC16 MYBL1 MYC MYH1 MYH2 MYO1D MYO3A N4BP2 NAA15 NAF1 NAGPA NARS2 NAV2 NBPF6 NCAPD3 NCOA7 NDUFAF1 NEK1 NELFB NELL1 NEUROD2 NF1 NFIX NFRKB NHSL1 NLGN4Y NME6 NMRAL1 NOAZFP NOS2 NOTCH4 NPIPB15 NR0B1 NR2E1 NRG4 NRM NSD1 NSD3 NSUN7 NTM NTPCR NTS NUDT12 NUDT16L1 NUP210L NUTM2D NXPH2 OIP5 OLIG3 OPCML OPN1LW OR12D2 OR2J2 OR4M2 OR4N4 OR51A2 OR52N5 ORM1 ORM2 OTC P4HA2 PAM16 PAPSS2 PARP2 PCDH11Y PCDHB8 PCNT PCNX2 PDE3B PDE4D PDE5A PDE7A PDE7B PDE9A PDLIM4 PDPR PDS5A PDXK PERP PEX3 PEX5L PFKL PGAP3 PHACTR1 PHOX2B PICALM PIEZO1 PIGN PIK3C2A PIK3R1 PIKFYVE PIP4K2B PIP5K1C PKNOX1 PLAGL1 PLB1 PLEKHS1 PLPBP PLPP5 PLXNA4 PNMT PNPLA4 PNPO POFUT2 POTEM POU5F1 PPAT PPFIBP1 PPL PPP1R14D PPP1R1B PPP3CC PPP6C PRAM1 PRB1 PRDM1 PRDM10 PREB PRKG1 PRMT3 PRPSAP2 PRRC2A PRRG1 PRTG PSMA1 PSORS1C1 PSORS1C2 PTEN PTGFRN PTH2R PTPRU PTRH2 PTTG1IP PUDP PWP2 QKI RAB11FIP1 RAD50 RAD51 RALGAPB RALYL RAPGEF6 RBFA RBMY1A1 RBMY1B RBMY1D RBMY1E RBMY1F RBMY1J REEP5 RELCH REPS1 RFC1 RHD RHOBTB1 RHOH RHOV RMDN3 RNF146 RNF19B RNLS RNPC3 ROBO1 ROGDI RPGR RPL9 RPLP1 RPS4Y1 RPS4Y2 RRN3 RRP1 RRP1B RSPO3 RSRP1 RXFP1 SAP30 SARAF SCAF4 SCAI SCAPER SCARA3 SCLT1 SCOC SEC14L5 SEMA6A SERPINI2 SESN2 SET SF3B5 SFTA2 SGCD SGK3 SH2D7 SHISA3 SHLD2 SHQ1 SHROOM2 SIK1 SIRPB1 SLC12A3 SLC22A4 SLC22A5 SLC25A26 SLC25A6 SLC2A9 SLC30A9 SLC35E2B SLC35F3 SLC4A2 SLC5A10 SLC6A15 SLC6A5 SLC7A11 SLU7 SLX9 SMARCA5 SMCO2 SMIM14 SMIM21 SMN2 SNAI2 SNCG SNX19 SNX3 SORBS2 SPAG11B SPANXA1 SPANXA2 SPANXB1 SPATA19 SPATA31A5 SPATA31A7 SPATA9 SPCS3 SPDYE3 SPG11 SPIB SPINT1 SPIRE1 SPOCK3 SPOP SPOPL SRGAP2C SRL SRP19 SRPX SRY SSX2 SSX2B SSX3 ST13 ST14 STAMBPL1 STAR STARD3 STS SULT1B1 SUMF1 SUMO3 SUPT16H SUSD1 SYTL5 TAB3 TAFA4 TAS2R13 TAS2R19 TAS2R43 TAS2R7 TAS2R8 TAS2R9 TBC1D3H TBC1D3I TBC1D3K TBC1D3L TBC1D9B TBL1X TBL1Y TCAF2 TCAP TCF19 TEP1 TEX15 TEX30 TFAP4 TGDS TGIF2LY THOC2 THOC3 THOC7 THSD7B THYN1 TIMM21 TLR1 TLR10 TLR3 TLR6 TM9SF2 TMC3 TMCO6 TMEM100 TMEM156 TMEM33 TMEM45B TMEM47 TMSB4Y TMTC3 TNF TNFAIP3 TNK1 TOMM7 TP53 TPP2 TRAF3IP2 TRAPPC10 TRAPPC13 TREH TRIM16 TRIM2 TRIM31 TRIM40 TRIM45 TRIM48 TRIM64 TRMT11 TRPM2 TSBP1 TSLIG3A TSPAN19 TSPAN7 TSPEAR TSPY1 TSPY10 TSPY2 TSPY3 TSPY4 TSPY8 TTF2 TTLL6 TTN TUBGCP2 TUSC3 TVP23C TXLNB U2AF1 UACA UBA3 UBA6 UBALD1 UBE2G2 UBE2K UBE2Z UBN1 UBP1 UBXN11 UCHL1 UFL1 UGCG UGDH UGGT2 UGT2B17 UGT2B28 UHRF2 UPK3B USP17L10 USP17L11 USP17L13 USP17L2 USP17L22 USP17L23 USP17L24 USP17L27 USP3 USP53 USP9Y UST UTY VASN VCL VCX VCX2 VCX3A VCX3B VCY VCY1B VLDLR VPS18 VPS26B VTA1 VTCN1 WASHC2C WDR1 WDR11 WDR17 WDR19 WDR27 WDR46 WEE1 WNT9B WRN WWC3 XAGE5 XDH XG XK XKR5 YES1 YIPF7 YME1L1 ZAN ZBED4 ZBTB44 ZCCHC10 ZDHHC11B ZFP36L1 ZFPM2 ZFY ZFYVE19 ZNF236 ZNF286A ZNF354A ZNF407 ZNF423 ZNF500 ZNF518B ZNF703 ZNF705B ZNF85 ZNF862 ZPBP2 ZSWIM6 ZXDA
Column: 13073_2024_1370_MOESM3_ESM.xlsx-CNA-Unnamed_1

Paper: PMC11348616
